Gene lists read by software from the paper's tables and supplementary files (Rummagene). Names were converted to human gene symbols, whatever the organism studied; row order is not kept.

Genes (24): AURKA CBX4 CHD3 CHFR DCUN1D5 DTX3 DTX3L HERC1 HERC3 PDLIM2 PDZRN3 PDZRN4 PHF1 PRPF19 RABGEF1 RFWD3 RNF113A RNF128 RNF150 RNF43 TRIM2 TRIM3 UBR4 UHRF1
Column: Table_2.xlsx-GTEx_vs_TCGA_normal-Unnamed_0; Table_2.xlsx-GTEx_TCGA_normal_vs_TCGA_Tumor-Unnamed_0; Table_2.xlsx-TCGA_normal_vs_TCGA_tumor-Unnamed_0
Caption: detailed information of the three differential analyses of the 24 E3 is presented in **Supplementary Table 2**  Detailed information of three differential analyses of the 24 E3  Click here for additional data file

Genes (156): ALG6 ASB2 ASB9 ATAD5 ATP5PB AURKA BCL6 BIRC5 BORA BRCA1 BRCA2 BRIP1 BUB1 C4orf46 CALCOCO1 CBX4 CCDC138 CCNA2 CCNB1 CCNE2 CCNF CDC20 CDC23 CDC25C CDCA2 CENPI CENPK CENPO CHAF1B CHAMP1 CHCHD4 CHD3 CHEK1 CHFR CKAP2 CKAP2L COA7 COIL CORO6 CRY2 DCAF12 DCLRE1B DCUN1D5 DDX20 DENND3 DEPDC1 DEPDC1B DHFR DIAPH3 DLG4 DMXL2 DTL DTX3 DTX3L DYNC1I1 DYNC2I2 EIF3I EML1 ENC1 ERI1 ESCO2 FAM111B FANCB FANCD2 FBXO17 FBXO32 FBXO9 GIN1 GINS4 GPR180 GSTCD GTSE1 HERC1 HERC3 HMGN2 HMGXB4 HMMR JPT2 KIF15 KIF20B KPNA2 LSM3 MAD2L1 MCM4 MRPS35 MRS2 NARS2 NCAPG NDC1 NEK4 NOL11 NUP160 ORC1 PAK1IP1 PALB2 PARPBP PDE12 PDLIM2 PDZRN3 PDZRN4 PHF1 PLK4 POC1A POLA1 POLQ PPA2 PPIL1 PRIM1 PRPF19 PRPS2 PRR11 PTTG1 RABGEF1 RACGAP1 RAD18 RBL1 RFWD3 RMI1 RNF113A RNF128 RNF150 RNF43 RRM1 RRM2 RRP9 SGO1 SGO2 SHQ1 SKP1 SKP2 SOCS2 SPAG16 SPDL1 STIL TAF9 TFB2M TOP2A TPX2 TRIM2 TRIM3 TRIM37 TTC27 UBE2C UBE2E2 UBE2T UBR4 UHRF1 UTP18 WDR4 WDR43 WDR86 ZBTB16 ZBTB18 ZBTB33 ZNF724 ZW10
Column: Table_4.XLSX-Sheet1-gene
Caption: cell cycle-associated substrates. Detailed information of genes involved in the PPI is shown in **Supplementary Table 4**  Detailed information of genes involved in the PPI  Click here for additional data file

Genes (116): ASB2 ASB9 ATAD5 ATP5PB BCL6 BIRC5 BORA BRCA1 BRCA2 BUB1 CCNA2 CCNB1 CCNE2 CCNF CDC20 CDC23 CDC25C CDCA2 CENPI CENPK CENPO CHAF1B CHD3 CHEK1 CHFR CKAP2 CKAP2L CRY2 DCLRE1B DCUN1D5 DDX20 DEPDC1 DEPDC1B DHFR DIAPH3 DLG4 DMXL2 DTL DTX3 DTX3L DYNC1I1 DYNC2I2 EIF3I ERI1 ESCO2 FAM111B FANCB FANCD2 FBXO17 FBXO32 FBXO9 GINS4 GPR180 GTSE1 HERC1 HERC3 HMMR KIF15 KIF20B KPNA2 LSM3 MAD2L1 MCM4 NCAPG NDC1 NOL11 NUP160 ORC1 PAK1IP1 PALB2 PARPBP PLK4 POC1A POLA1 POLQ PPIL1 PRIM1 PRPS2 PRR11 PTTG1 RACGAP1 RAD18 RBL1 RFWD3 RMI1 RNF113A RNF150 RNF43 RRM1 RRM2 RRP9 SGO1 SGO2 SHQ1 SKP1 SKP2 SOCS2 SPDL1 STIL TAF9 TFB2M TOP2A TPX2 TRIM3 TRIM37 TTC27 UBE2C UBE2E2 UBE2T UBR4 UHRF1 WDR4 WDR43 WDR86 ZBTB16 ZNF724
Column: Table_3.XLSX-string_interactions-node1
Caption: is shown in Figure 6, and the details of the network are demonstrated in **Supplementary Table 3**  Detailed interactions in the PPI network  Click here for additional data file

Genes (110): ALG6 ASB2 ASB9 ATAD5 AURKA BCL6 BIRC5 BRCA1 BRCA2 BRIP1 BUB1 CBX4 CCNA2 CCNB1 CCNF CDC20 CDC23 CDC25C CDCA2 CENPI CENPK CENPO CHAF1B CHCHD4 CHD3 CHEK1 CHFR CKAP2 CKAP2L COA7 COIL DCAF12 DCLRE1B DCUN1D5 DDX20 DENND3 DEPDC1 DEPDC1B DHFR DIAPH3 DTL DTX3L DYNC1I1 EIF3I ESCO2 FANCB FANCD2 FBXO17 FBXO32 FBXO9 GINS4 GTSE1 HERC1 HERC3 HMGXB4 HMMR KIF15 KIF20B LSM3 MAD2L1 MCM4 NCAPG NDC1 NOL11 NUP160 ORC1 PAK1IP1 PALB2 PARPBP PDLIM2 PDZRN3 PHF1 PLK4 POC1A POLA1 POLQ PPA2 PRIM1 PRPF19 PRR11 PTTG1 RACGAP1 RAD18 RBL1 RMI1 RRM1 RRM2 RRP9 SGO1 SGO2 SKP1 SKP2 SPDL1 STIL TFB2M TOP2A TPX2 TRIM2 TRIM37 TTC27 UBE2C UBE2E2 UBE2T UBR4 UTP18 WDR4 WDR43 ZBTB16 ZBTB33 ZW10
Column: Table_3.XLSX-string_interactions-node2
Caption: is shown in Figure 6, and the details of the network are demonstrated in **Supplementary Table 3**  Detailed interactions in the PPI network  Click here for additional data file

Genes (928): AAMP ABTB1 ABTB2 ABTB3 AHCTF1 AHI1 AHR AIRE AMBRA1 AMFR ANAPC1 ANAPC10 ANAPC11 ANAPC13 ANAPC2 ANAPC4 ANAPC5 ANAPC7 APAF1 APC2 AREL1 ARIH1 ARIH2 ARK2C ARNT ARPC1A ARPC1B ASB1 ASB11 ASB12 ASB14 ASB15 ASB2 ASB3 ASB4 ASB6 ASB7 ASB8 ASB9 ATG16L1 ATG16L2 ATG5 ATG7 AURKA BACH1 BACH2 BARD1 BAZ1A BAZ1B BCL6 BCL6B BFAR BIRC2 BIRC3 BIRC6 BIRC7 BMI1 BOP1 BPTF BRAP BRCA1 BRWD1 BRWD3 BTBD1 BTBD18 BTBD19 BTBD2 BTBD3 BTBD6 BTBD7 BTBD8 BTBD9 BTRC BUB3 C10orf90 C17orf78 CADPS2 CAP1 CAPS2 CBL CBLB CBLC CBLL1 CBLL2 CBX4 CCIN CCNB1IP1 CCNF CDC16 CDC20 CDC20B CDC23 CDC26 CDC27 CDC34 CDC40 CDCA3 CDH1 CFAP251 CFAP52 CHAF1B CHD3 CHD4 CHD5 CHFR CIAO1 CISH CNOT4 COP1 COPA COPB2 CORO1A CORO1B CORO1C CORO2A CORO2B CORO6 CORO7 CRBN CREBBP CSTF1 CUL1 CUL2 CUL3 CUL4A CUL4B CUL5 CUL7 CUL9 DAW1 DCAF1 DCAF10 DCAF11 DCAF12 DCAF12L1 DCAF12L2 DCAF13 DCAF15 DCAF16 DCAF17 DCAF4 DCAF4L2 DCAF5 DCAF6 DCAF7 DCAF8 DCAF8L1 DCAF8L2 DCUN1D1 DCUN1D2 DCUN1D3 DCUN1D5 DDB1 DDB2 DENND3 DIDO1 DLG4 DMWD DMXL1 DMXL2 DNAAF10 DNAI1 DNAI2 DNAI3 DNAI4 DPF1 DPF2 DPF3 DPH7 DTL DTX1 DTX2 DTX3 DTX3L DTX4 DYNC1I1 DYNC1I2 DYNC2I1 DYNC2I2 DZIP3 E4F1 EED EFCAB8 EIF3I EIPR1 ELOA ELOB ELOC ELP2 EML1 EML2 EML3 EML4 EML5 EML6 ENC1 EP300 ERCC8 FANCL FBH1 FBXL12 FBXL14 FBXL15 FBXL17 FBXL19 FBXL2 FBXL20 FBXL3 FBXL4 FBXL5 FBXL6 FBXL7 FBXL8 FBXO10 FBXO11 FBXO15 FBXO17 FBXO2 FBXO22 FBXO25 FBXO27 FBXO28 FBXO3 FBXO30 FBXO31 FBXO32 FBXO33 FBXO4 FBXO40 FBXO42 FBXO44 FBXO45 FBXO48 FBXO6 FBXO7 FBXO8 FBXO9 FBXW10 FBXW10B FBXW11 FBXW2 FBXW4 FBXW5 FBXW7 FBXW8 FBXW9 FEM1B FEM1C FUS FYCO1 FZR1 G2E3 GAN GEMIN5 GNB1 GNB1L GNB2 GNB3 GNB4 GNB5 GRWD1 GTF2H2C GTF3C1 GTF3C2 GZF1 HACE1 HECTD1 HECTD2 HECTD3 HECTD4 HECW1 HECW2 HERC1 HERC2 HERC3 HERC4 HERC5 HERC6 HIC1 HIC2 HIRA HLTF HOXB4 HUWE1 IBTK IFT122 IFT172 IFT80 ING1 ING2 ING3 ING4 ING5 INTS12 IRF2BP1 IRF2BPL ITCH IVNS1ABP JADE1 JADE2 KAT2B KAT6A KATNB1 KBTBD12 KBTBD13 KBTBD2 KBTBD3 KBTBD4 KBTBD6 KBTBD7 KBTBD8 KCMF1 KCTD10 KCTD11 KCTD13 KCTD17 KCTD2 KCTD21 KCTD3 KCTD5 KCTD6 KCTD9 KDM2A KDM2B KDM5A KDM5B KDM5C KDM5D KDM7A KEAP1 KIF21A KIF21B KLHL1 KLHL10 KLHL11 KLHL12 KLHL13 KLHL14 KLHL15 KLHL17 KLHL18 KLHL2 KLHL20 KLHL21 KLHL22 KLHL23 KLHL24 KLHL25 KLHL26 KLHL27 KLHL28 KLHL29 KLHL3 KLHL30 KLHL31 KLHL32 KLHL34 KLHL35 KLHL36 KLHL38 KLHL4 KLHL40 KLHL41 KLHL42 KLHL5 KLHL6 KLHL7 KLHL8 KLHL9 KMT2A KMT2B KMT2C KMT2D LITAF LLGL1 LNX1 LONRF1 LONRF2 LONRF3 LRR1 LRRC41 LRSAM1 LRWD1 LTN1 LYST LZTR1 MAP3K1 MAPKBP1 MARCHF1 MARCHF10 MARCHF11 MARCHF2 MARCHF3 MARCHF4 MARCHF5 MARCHF6 MARCHF7 MARCHF8 MARCHF9 MDM2 MDM4 MED16 MED8 MGRN1 MIB1 MIB2 MID1 MID2 MIOS MKRN1 MLST8 MNAT1 MPP7 MSL2 MTF2 MUL1 MYCBP2 MYLIP MYNN NACC1 NACC2 NAE1 NARF NBEAL1 NBEAL2 NEDD1 NEDD4 NEDD4L NEDD8 NEURL1B NEURL2 NEURL3 NFX1 NHLRC1 NLE1 NOL10 NOSIP NSD1 NSD2 NSD3 NSMAF NSMCE1 NSMCE2 NUP37 NUP43 NUP62 NWD1 ODAD2 OSTM1 PAAF1 PAF1 PAFAH1B1 PAK1IP1 PAM PAM16 PATZ1 PCGF1 PCGF2 PCGF3 PDLIM2 PDZRN3 PDZRN4 PEDS1 PELI1 PELI2 PELI3 PEX10 PEX12 PEX2 PEX7 PHF1 PHF10 PHF14 PHF2 PHF21A PHF8 PHIP PHRF1 PIK3R4 PJA1 PJA2 PLAA PLRG1 PML POC1A POC1B PPARA PPARG PPIL2 PPP2R2A PPP2R2B PPP2R2C PPP2R2D PPWD1 PREB PRKN PRPF19 PRPF4 PWP1 PWP2 RAB40A RAB40AL RAB40B RAB40C RABGEF1 RACK1 RAD18 RAE1 RAG1 RANBP2 RASD2 RBBP4 RBBP5 RBBP6 RBBP7 RBCK1 RBX1 RC3H1 RC3H2 RCBTB1 RCBTB2 RCHY1 REN RFFL RFPL4A RFPL4B RFWD3 RHOBTB1 RHOBTB2 RHOBTB3 RICTOR RING1 RLIM RMND5A RNF10 RNF103 RNF11 RNF111 RNF113A RNF113B RNF114 RNF115 RNF121 RNF122 RNF123 RNF125 RNF126 RNF128 RNF13 RNF130 RNF133 RNF135 RNF138 RNF139 RNF14 RNF141 RNF144B RNF145 RNF146 RNF148 RNF150 RNF151 RNF152 RNF157 RNF166 RNF167 RNF168 RNF170 RNF175 RNF180 RNF181 RNF182 RNF185 RNF186 RNF19A RNF19B RNF2 RNF20 RNF208 RNF212 RNF213 RNF215 RNF216 RNF217 RNF220 RNF222 RNF24 RNF25 RNF26 RNF31 RNF32 RNF34 RNF38 RNF39 RNF4 RNF40 RNF41 RNF43 RNF44 RNF5 RNF6 RNF7 RNF8 RNFT1 RNFT2 RPTOR RRP9 RSPRY1 RWDD3 SAG SART1 SCAF11 SCAP SEC13 SEC31A SEC31B SEH1L SETMAR SH3RF1 SH3RF2 SH3RF3 SHKBP1 SHPRH SIAH1 SIAH2 SKIC8 SKP1 SKP2 SMU1 SMURF1 SMURF2 SNRNP40 SNURF SOCS1 SOCS2 SOCS3 SOCS4 SOCS5 SOCS6 SOCS7 SPAG16 SPOP SPOPL SPSB1 SPSB2 SPSB4 SSR3 STC1 STRAP STRN STRN3 STRN4 STUB1 STXBP5 STXBP5L SYVN1 TAF3 TAF5 TAF5L TBC1D31 TBL1X TBL1XR1 TBL1Y TBL2 TBL3 TEP1 THOC3 THOC6 TLE1 TLE2 TLE3 TLE4 TLE6 TMEM129 TMEM183A TMF1 TNFAIP1 TOPORS TRAF2 TRAF3 TRAF3IP2 TRAF4 TRAF5 TRAF6 TRAF7 TRAIP TRIM10 TRIM11 TRIM13 TRIM15 TRIM16 TRIM17 TRIM2 TRIM21 TRIM22 TRIM23 TRIM24 TRIM25 TRIM26 TRIM27 TRIM28 TRIM3 TRIM31 TRIM32 TRIM33 TRIM34 TRIM35 TRIM36 TRIM37 TRIM38 TRIM39 TRIM4 TRIM40 TRIM41 TRIM43 TRIM45 TRIM46 TRIM47 TRIM48 TRIM5 TRIM50 TRIM51 TRIM52 TRIM54 TRIM55 TRIM56 TRIM59 TRIM6 TRIM60 TRIM61 TRIM62 TRIM63 TRIM65 TRIM66 TRIM68 TRIM69 TRIM7 TRIM71 TRIM72 TRIM73 TRIM74 TRIM8 TRIM9 TRIP12 TRPC4AP TSG101 TTC3 UBA1 UBA2 UBA3 UBA5 UBA6 UBA7 UBE2A UBE2B UBE2C UBE2D1 UBE2D2 UBE2D3 UBE2D4 UBE2E1 UBE2E2 UBE2E3 UBE2F UBE2G1 UBE2G2 UBE2H UBE2I UBE2J1 UBE2J2 UBE2K UBE2L3 UBE2L6 UBE2M UBE2N UBE2NL UBE2O UBE2Q1 UBE2Q2 UBE2R2 UBE2S UBE2T UBE2U UBE2V1 UBE2V2 UBE2W UBE2Z UBE3A UBE3B UBE3C UBE3D UBE4A UBE4B UBOX5 UBR1 UBR2 UBR3 UBR4 UBR5 UBR7 UFC1 UFL1 UHRF1 UHRF2 UPF1 UTP15 UTP18 VHL VPS18 VPS41 WDFY1 WDFY2 WDFY3 WDFY4 WDHD1 WDR1 WDR11 WDR12 WDR13 WDR17 WDR18 WDR20 WDR24 WDR25 WDR26 WDR27 WDR3 WDR31 WDR33 WDR36 WDR37 WDR38 WDR4 WDR41 WDR43 WDR44 WDR45 WDR45B WDR47 WDR48 WDR49 WDR5 WDR53 WDR54 WDR55 WDR59 WDR5B WDR6 WDR62 WDR64 WDR7 WDR70 WDR72 WDR74 WDR75 WDR76 WDR77 WDR81 WDR82 WDR83 WDR86 WDR87 WDR88 WDR89 WDR90 WDR91 WDR97 WDSUB1 WDTC1 WIPI2 WRAP53 WRAP73 WSB1 WSB2 WWP1 WWP2 XIAP ZBTB1 ZBTB10 ZBTB11 ZBTB14 ZBTB16 ZBTB17 ZBTB18 ZBTB2 ZBTB20 ZBTB21 ZBTB22 ZBTB24 ZBTB25 ZBTB3 ZBTB33 ZBTB34 ZBTB35 ZBTB37 ZBTB38 ZBTB39 ZBTB4 ZBTB40 ZBTB41 ZBTB42 ZBTB43 ZBTB44 ZBTB45 ZBTB46 ZBTB47 ZBTB48 ZBTB49 ZBTB5 ZBTB6 ZBTB7A ZBTB7B ZBTB7C ZBTB8A ZBTB8B ZBTB9 ZC3HC1 ZFP91 ZMIZ1 ZMIZ2 ZNF106 ZNF230 ZNF474 ZNRF1 ZNRF2 ZNRF3 ZNRF4 ZSWIM2
Column: Table_1.XLSX-Sheet1-Gene
Caption: Ge et al. (2018). The detailed information of these UPS-associated genes are provided in **Supplementary Table 1**  Detailed information of UPS-associated genes  Click here for additional data file

Genes (30): AURKA BCL6 CCNF CDC20 CHAF1B CHD3 CORO6 DCAF12 DCUN1D5 DLG4 DTX3 DYNC1I1 EIF3I HERC3 PAK1IP1 PDZRN4 PHF1 POC1A RFWD3 RNF113A RNF150 RNF43 SKP1 TRIM2 UBE2E2 UHRF1 WDR4 WDR43 WDR86 ZBTB18
Column: fcell-09-653528.nxml--Gene
Caption: the univariate Cox analysis based on 60 differentially expressed UPS-associated genes are presented in **Table 2**  The results of univariate Cox analysis based on 60 differentially expressed UPS-associated genesSKP2ASB9DTLDENND3FBXO17UBE2TPDZRN3DTX3LFBXO9ASB2PDLIM2EML1UBE2CRNF128ENC1SPAG16RRP9CHFRCBX4UBR4SOCS2HERC1WDR34PRPF19FBXO32TRIM3DMXL2RABGEF1ZBTB33ZBTB16

Genes (30): ASB2 ASB9 CBX4 CHFR DENND3 DMXL2 DTL DTX3L DYNC2I2 EML1 ENC1 FBXO17 FBXO32 FBXO9 HERC1 PDLIM2 PDZRN3 PRPF19 RABGEF1 RNF128 RRP9 SKP2 SOCS2 SPAG16 TRIM3 UBE2C UBE2T UBR4 ZBTB16 ZBTB33
Column: fcell-09-653528.nxml--Gene_1

Paper: PMC8238047
